Gene lists read by software from the paper's tables and supplementary files (Rummagene). Names were converted to human gene symbols, whatever the organism studied; row order is not kept.

Genes (9): ACTB GAPDH HPRT1 IPO8 PPIA RPL13A RPLP1 TBP YWHAZ
Column: main.nxml--Gene; main.nxml--Unnamed_4; main.nxml--Hypoxic; main.nxml--Unnamed_2; main.nxml--Unnamed_3; and 3 more
Caption: ranked as the most reliable reference gene for qRT-PCR normalization of hypoxic preconditioning group (**Table 7**)  Comprehensive ranking of the 10 candidate reference genes based on geometric mean of geNorm, NormFinder and BestKeeper ranking across hypoxic- and BEF-preconditioned H9-hNSCsOverall rankingHPRT1RPL13APPIAGAPDHYWHAZACTBIPO8RPLP1eIF4ATBP

Genes (7): ACTB GAPDH HPRT1 IPO8 PPIA TBP YWHAZ
Column: main.nxml--BEF

Genes (7): ACTB GAPDH IPO8 PPIA RPLP1 TBP YWHAZ
Column: main.nxml--Unnamed_6

Paper: PMC6676056
